Paper: PMC9556718
Gene lists read by software from the paper's tables and supplementary files (Rummagene). Names were converted to human gene symbols, whatever the organism studied; row order is not kept.

Column: 41419_2022_5303_MOESM3_ESM.docx-0-Gene
Caption: supplementary table 1
Genes (8): ATG5 BECN1 CTSB CTSD IL6 LAMP1 MAP1LC3B TFEB
